Paper: PMC12520347
Gene lists read by software from the paper's tables and supplementary files (Rummagene). Names were converted to human gene symbols, whatever the organism studied; row order is not kept.

Column: pone.0333420.s001.pdf-11-No; pone.0333420.s001.pdf-16-No
Genes (8): C12orf57, C4A, C7, C9, C6, C2, C5, C3
